Paper: PMC8809586
Source: Rummagene, which extracts columns of genes from supplementary tables. Genes are given as human symbols even where the study used another organism, and not in the table's order.

Column: ppat.1010271.s010.docx-0-Unnamed_0
Caption: 480II device (Roche). The sequences of primers used in this study are listed in **S3 Table**  qRT-PCR primers.(DOCX)  Click here for additional data file
Genes (6): IFIT1 CXCL10 IFNL1 ISG15 IFNL2 IFNL3
